Gene lists read by software from the paper's tables and supplementary files (Rummagene). Names were converted to human gene symbols, whatever the organism studied; row order is not kept.

Genes (47): BTF3 C11orf98 CCDC124 CCDC86 CHLSN DDX56 DHX30 EIF2S2 EIF6 EPRS1 FAM120A GNL2 GNL3 GTPBP1 GTPBP4 HNRNPR IGF2BP3 KRI1 KRR1 LARP1 MOV10 MTDH MYBBP1A NAT10 NMNAT1 NOL9 NOP16 NOP2 NOP53 NPM3 NSA2 PDCD11 PTBP1 RALY RBM34 RPF2 RRS1 RSL1D1 SRBD1 SRPK1 TBL3 UPF1 USP10 UTP18 YTHDC2 ZC3HAV1 ZFR
Column: 42003_2025_7807_MOESM1_ESM.pdf-45-NIFK

Genes (9): ADAR DHX36 DHX9 PRKRA PURA PURB STAU1 ZCCHC3 ZNF346
Column: 42003_2025_7807_MOESM1_ESM.pdf-45-STAU2

Genes (1203): AAAS ABCF1 ABCF2 ABHD12 ABT1 ACAD11 ACIN1 ACTA1 ACTB ACTBL2 ADAR ADCY6 ADD1 AFG2A AFG3L2 AGK AGO1 AGO2 AGPAT1 AGTPBP1 AIFM1 AIMP1 AKAP17A AKAP8 AKAP8L AKAP9 ALDOA ALKBH5 ALYREF AMOT ANGEL2 ANKRD11 ANP32B AP3B1 AP3D1 AP3M1 AP3S1 APOOL AQR ARGLU1 ARHGEF18 ARHGEF40 ARL6IP4 ARMCX3 ASPH ATAD3A ATAD3B ATP1A1 ATP1B3 ATP5F1A ATP5F1B ATP5F1C ATP5MF ATP5MG ATP5PB ATP5PD ATP5PF ATP5PO ATXN2 ATXN2L AURKB BACC1 BAG2 BANF1 BBX BCAS2 BCLAF1 BMS1 BOP1 BRD2 BRD3 BRD4 BRD9 BRIX1 BTF3 BTF3L4 BUB3 BUD13 BUD31 C11orf98 C1QBP C1orf35 C8orf33 CAAP1 CACTIN CAMK2D CAMK2G CANX CAPRIN1 CASC3 CBLL1 CBX4 CCAR1 CCAR2 CCDC12 CCDC124 CCDC137 CCDC47 CCDC59 CCDC86 CCDC9 CCDC97 CCNK CCNL1 CCNL2 CCNT1 CCT3 CCT5 CD2BP2 CDC40 CDC5L CDC73 CDH2 CDK11A CDK11B CDK12 CELF1 CEP250 CETN2 CFAP20 CFL1 CGN CHCHD1 CHERP CHLSN CIRBP CIRSR CISD2 CKAP4 CKAP5 CKB CKMT1B CLASRP CLIP2 CLK1 CLK2 CLP1 CMAS CMTR1 CNBP COA3 COIL COL1A1 COL1A2 COQ8B CORO1C COXFA4 CPSF1 CPSF2 CPSF3 CPSF4 CPSF6 CPSF7 CPVL CRNKL1 CRTAP CSNK1A1 CSNK2A1 CSNK2B CSTF1 CSTF2 CSTF3 CTNNA1 CTNNB1 CTNNBL1 CTNND1 CTR9 CWC15 CWC22 CWC25 CWC27 CWF19L1 CWF19L2 CYC1 D2HGDH DARS1 DARS2 DAZAP1 DCAF11 DCD DDX1 DDX17 DDX18 DDX20 DDX21 DDX23 DDX24 DDX27 DDX28 DDX39A DDX39B DDX3X DDX41 DDX42 DDX46 DDX47 DDX5 DDX50 DDX52 DDX54 DDX56 DDX6 DECR1 DEK DERPC DGCR8 DHODH DHX15 DHX16 DHX29 DHX30 DHX35 DHX36 DHX37 DHX38 DHX8 DHX9 DIDO1 DIPK2A DIS3 DKC1 DNAJA1 DNAJA2 DNAJA3 DNAJB6 DNAJC1 DNAJC10 DNAJC17 DNAJC19 DNAJC8 DPM1 DROSHA DSC2 DSG1 DSP DUSP11 DYNC2I1 DYNC2I2 DYNLL1 DYNLL2 DYNLRB1 DYNLT1 EBNA1BP2 EBP EDC4 EDF1 EEF1A2 EEF1G EEF2 EFTUD2 EIF1 EIF1AX EIF2A EIF2AK2 EIF2S1 EIF2S2 EIF2S3 EIF3B EIF3F EIF3I EIF4A1 EIF4A3 EIF4G1 EIF5A2 EIF5B EIF6 ELAVL1 ELAVL2 ELOA ELOF1 EMD EMG1 ENO1 ENY2 EPB41L4B EPB41L5 EPRS1 ERH ESF1 ESS2 ESYT2 EWSR1 EXOG EXOSC1 EXOSC10 EXOSC2 EXOSC4 EXOSC5 EXOSC6 FAM120A FAM133B FAM204A FAM32A FAM76B FARSA FARSB FAU FBL FEN1 FIP1L1 FKBP3 FKBP8 FLNB FMC1 FMR1 FNBP4 FRG1 FTSJ1 FTSJ3 FUBP1 FUBP3 FUS FXR1 FXR2 FYTTD1 G3BP1 G3BP2 GADD45GIP1 GAPDH GATAD2B GEMIN2 GLB1L2 GLG1 GLO1 GNB1 GNL2 GNL3 GNL3L GOLGB1 GOLM1 GOSR1 GPATCH1 GPATCH11 GPATCH4 GPATCH8 GPX1 GPX8 GRN GRSF1 GRWD1 GSTP1 GTF2F1 GTF2F2 GTF2H2C_2 GTF2I GTPBP1 GTPBP10 GTPBP4 GTPBP6 H1-10 H1-2 H1-4 H2AC14 H2AC20 H2AC6 H2AZ2 H2BC13 H2BC21 H3C13 H4C16 HADHA HADHB HAX1 HCFC1 HDGFL2 HDLBP HERC5 HIGD1A HMGA1 HMGB1 HMGB2 HMGXB4 HMMR HNRNPA0 HNRNPA1 HNRNPA2B1 HNRNPA3 HNRNPAB HNRNPC HNRNPD HNRNPDL HNRNPF HNRNPH1 HNRNPH2 HNRNPH3 HNRNPK HNRNPL HNRNPLL HNRNPM HNRNPR HNRNPU HNRNPUL1 HNRNPUL2 HSD17B10 HSD17B12 HSP90AA1 HSP90AB1 HSP90B1 HSPA1B HSPA4 HSPA4L HSPA5 HSPA6 HSPA8 HSPA9 HSPB1 HSPD1 HSPE1 HTATSF1 IARS1 IGF2BP1 IGF2BP2 IGF2BP3 IK IKBIP ILF2 ILF3 ILKAP IMMT IPO5 IQCB1 IQGAP1 IQSEC1 IRS4 ISY1 ITPRID2 KARS1 KHDRBS1 KHDRBS3 KHSRP KIF2A KLHL8 KNOP1 KPNA2 KRCC1 KRI1 KRR1 KRT2 KRT6B LACTB LARP1 LARP4 LARP4B LARP7 LDHB LENG8 LEO1 LIG3 LIMA1 LIN28B LIN7C LLPH LMNA LMNB1 LMNB2 LRPPRC LRRC47 LRRC59 LSM10 LSM12 LSM14A LSM2 LSM3 LSM4 LSM5 LSM6 LSM7 LSM8 LUC7L LUC7L2 LUC7L3 LYAR MACROH2A2 MAGI1 MAGOHB MAIP1 MANF MAP4 MAP7 MAP7D1 MAP7D3 MAP9 MATR3 MAZ MCRIP1 MDH2 MED1 MED10 MED11 MED14 MED15 MED16 MED17 MED19 MED21 MED22 MED23 MED24 MED25 MED26 MED28 MED29 MED4 MED6 MED7 MED8 MED9 MEPCE METAP2 METTL17 MFAP1 MGAT2 MICOS10 MICOS13 MIF MIOS MKI67 MKRN2 MND1 MOGS MOV10 MPC2 MPHOSPH10 MRPL10 MRPL11 MRPL12 MRPL14 MRPL15 MRPL23 MRPL4 MRPL40 MRPL46 MRPL48 MRPL55 MRPL9 MRPS16 MRPS17 MRPS22 MRPS25 MRPS26 MRPS34 MRPS7 MSI1 MSI2 MSN MTARC2 MTDH MTHFD1 MTPAP MTREX MYBBP1A MYCBP MYCBP2 MYEF2 MYH10 MYH7B MYH9 MYL6 MYO1C MYO1D MYO5A NACA NAT10 NBR1 NCBP1 NCBP2 NCBP2AS2 NCBP3 NCOA5 NDUFA13 NDUFA6 NDUFB6 NDUFS5 NEB NEFM NF2 NFKBIL1 NFXL1 NHP2 NIFK NIP7 NIPSNAP1 NIPSNAP2 NKAP NKAPD1 NKRF NKTR NLE1 NME2 NMNAT1 NMT1 NOC2L NOC3L NOL12 NOL6 NOL7 NOL9 NOLC1 NOM1 NONO NOP10 NOP14 NOP16 NOP2 NOP53 NOP56 NOP58 NOP9 NOS1AP NPM1 NPM3 NR1H3 NSA2 NSFL1C NSRP1 NSUN4 NSUN5 NTPCR NUCLEOLIN NUDT21 NUFIP2 NUMB NUP133 NUP153 NUP42 NVL OAT OCIAD1 OGFOD3 ORC6 OSTC P3H1 P4HA1 P4HA2 P4HB PA2G4 PABPC1 PABPC4 PABPN1 PAF1 PAM16 PARK7 PARP1 PAXBP1 PBXIP1 PCBP1 PCBP2 PCBP3 PCF11 PCMT1 PCNA PCNP PCNT PDCD11 PDCD7 PDIA5 PELP1 PES1 PFN1 PGAM1 PGAM5 PGK1 PHB1 PHB2 PHF3 PHF5A PHF6 PHGDH PHRF1 PIN4 PISD PKM PKP2 PKP4 PLEC PLEKHA7 PLOD1 PLRG1 PML PNISR PNN PNP PNPLA8 POLDIP3 POLR1A POLR1C POLR1G POLR2A POLR2B POLR2C POLR2D POLR2E POLR2F POLR2G POLR2H POLR2I POLR2J POLR2K POLR2L POMGNT2 POP1 POP7 PPAN PPHLN1 PPIA PPIB PPIE PPIG PPIH PPIL1 PPIL3 PPIL4 PPP1CA PPP1CB PPP1CC PPP1R10 PPWD1 PQBP1 PRC1 PRDX1 PRDX2 PRKAR2A PRKDC PRKRA PRMT1 PRNP PRP4K PRPF19 PRPF3 PRPF31 PRPF38A PRPF38B PRPF4 PRPF40A PRPF6 PRPF8 PRPS1 PRR3 PRRC2A PRRC2C PSPC1 PTBP1 PTBP2 PTBP3 PTPMT1 PTPN13 PTRH2 PUF60 PUM1 PUM2 PURA PURB PWP1 PWP2 PYCR1 PYCR2 PYM1 QKI RABL3 RACK1 RADX RAE1 RALY RAN RANBP1 RBBP4 RBBP6 RBFA RBFOX2 RBM10 RBM14 RBM15 RBM15B RBM17 RBM22 RBM23 RBM25 RBM26 RBM27 RBM28 RBM3 RBM33 RBM34 RBM39 RBM4 RBM42 RBM45 RBM4B RBM5 RBM7 RBM8A RBMS1 RBMX RBMX2 RBMXL1 RCC1 RCC2 RECQL5 RFC1 RFC2 RFC3 RFC4 RIOX2 RNF41 RNPC3 RNPS1 RO60 ROMO1 RP9 RPA1 RPA3 RPAP2 RPF2 RPL10 RPL10A RPL11 RPL12 RPL13 RPL13A RPL14 RPL15 RPL17 RPL18 RPL18A RPL19 RPL21 RPL22 RPL22L1 RPL23 RPL23A RPL24 RPL26 RPL26L1 RPL27 RPL27A RPL28 RPL29 RPL3 RPL30 RPL31 RPL32 RPL34 RPL35 RPL35A RPL36 RPL36A RPL36AL RPL37 RPL37A RPL38 RPL4 RPL5 RPL6 RPL7 RPL7A RPL7L1 RPL8 RPLP0 RPLP1 RPLP2 RPN1 RPRD1A RPRD1B RPRD2 RPS10 RPS11 RPS12 RPS13 RPS14 RPS15 RPS15A RPS16 RPS17 RPS18 RPS19 RPS19BP1 RPS2 RPS20 RPS21 RPS23 RPS24 RPS25 RPS26 RPS27 RPS27A RPS27L RPS28 RPS29 RPS3 RPS3A RPS4X RPS5 RPS6 RPS6KA4 RPS7 RPS8 RPS9 RPSA RPUSD3 RRBP1 RRP1 RRP12 RRP1B RRP8 RRP9 RRS1 RSBN1 RSBN1L RSL1D1 RSRC1 RSRC2 RTCB RTRAF RUVBL1 RUVBL2 SAFB SAFB2 SAP18 SAP30BP SARNP SART1 SART3 SCAF1 SCAF11 SCAF4 SCAF8 SCCPDH SCO1 SDCBP SDE2 SEC13 SEC16A SEC61A1 SEC61B SEC61G SEH1L SEMG1 SEMG2 SERBP1 SERPINH1 SETDB1 SF1 SF3A1 SF3A2 SF3A3 SF3B1 SF3B2 SF3B3 SF3B4 SF3B5 SF3B6 SFMBT1 SFPQ SFSWAP SFXN1 SFXN2 SFXN4 SHMT2 SIGMAR1 SKIC2 SKIC3 SKIC8 SLC25A1 SLC25A10 SLC25A11 SLC25A13 SLC25A22 SLC25A24 SLC25A3 SLC25A5 SLC25A6 SLC30A9 SLC4A1AP SLIRP SLIT2 SLTM SLU7 SLX9 SMC4 SMN2 SMNDC1 SMU1 SND1 SNIP1 SNRNP200 SNRNP25 SNRNP27 SNRNP35 SNRNP40 SNRNP48 SNRNP70 SNRPA SNRPA1 SNRPB SNRPB2 SNRPC SNRPD1 SNRPD2 SNRPD3 SNRPE SNRPF SNRPG SNU13 SNW1 SOD1 SON SPEN SPOUT1 SPTAN1 SPTBN1 SRBD1 SREK1 SRP14 SRP54 SRP9 SRPK1 SRPRB SRRM1 SRRM2 SRRT SRSF1 SRSF10 SRSF11 SRSF12 SRSF2 SRSF3 SRSF4 SRSF5 SRSF6 SRSF7 SRSF8 SRSF9 SSB SSBP1 SSR3 SSR4 STAU1 STAU2 STEEP1 STRBP SUB1 SUGP1 SUGP2 SUN2 SUPT16H SUPT6H SYF2 SYMPK SYNCRIP TAF1 TAF10 TAF12 TAF15 TAF2 TAF4 TAF5 TAF6 TAF7 TAF8 TAF9B TAMM41 TARDBP TASOR TBC1D10B TBL2 TBL3 TCAF1 TCERG1 TCOF1 TDRD3 TECR TERF2 TERF2IP TFB1M TFB2M TFIP11 TGS1 THBS3 THOC1 THOC2 THOC3 THOC5 THOC6 THOC7 THRAP3 TIAL1 TIMM10 TIMM13 TIMM17B TIMM44 TIMM50 TIMM8A TIMM8B TIMM9 TJP1 TKT TMA16 TMCO1 TMEM109 TMEM177 TMEM43 TMPO TOE1 TOP1 TOX4 TP53 TPI1 TRA2A TRA2B TRIM28 TRIM4 TRIR TRMT1L TSLIG3A TSPO TSR1 TTC33 TTN TUBA1B TUBA1C TUBB TUBB2B TUBB4B TUBB6 TUBB8 TUFM TXLNA TXN TXNL4A U2AF1 U2AF2 U2SURP UBA1 UBA6 UBAP2L UBL5 UPF1 UPF3B UQCRH UQCRQ USP10 USP39 USP42 USP54 UTP11 UTP14A UTP18 VDAC1 VDAC2 VDAC3 VIM WBP11 WDR12 WDR18 WDR3 WDR33 WDR36 WDR5 WDR59 WDR6 WDR82 WDR83 WRAP53 WTAP XAB2 XIRP2 XPO1 XRCC5 XRCC6 XRN2 YBEY YBX1 YBX3 YLPM1 YTHDC1 YTHDC2 YTHDF1 YTHDF2 YWHAE ZC3H11A ZC3H13 ZC3H14 ZC3H18 ZC3H4 ZC3H6 ZC3HAV1 ZCCHC10 ZCCHC3 ZCCHC8 ZCRB1 ZFC3H1 ZFR ZGPAT ZMAT2 ZMAT5 ZNF207 ZNF318 ZNF326 ZNF346 ZNF638 ZNF830 ZNF91 ZRANB2
Column: 42003_2025_7807_MOESM6_ESM.xlsx-Sheet1-Unnamed_1

Genes (1038): AATF ABCF1 ABCF2 ABT1 ACAD11 ACIN1 ACTB ACTG1 ADAR ADARB1 AFF4 AGGF1 AGK AIFM1 AIMP1 AK2 AKAP17A AKAP8 AKAP8L ALKBH5 ALYREF ANKRD11 ANP32B ANXA1 AP2M1 AP3D1 API5 AQR ARGLU1 ARHGEF2 ARL6IP4 ASPH ATAD3A ATAD3B ATP1A1 ATP2A2 ATP5F1A ATP5F1B ATP5MF ATP5PO ATXN2 ATXN2L BACC1 BAG2 BANF1 BCAS2 BCLAF1 BLM BMI1 BMS1 BOP1 BRD2 BRD3 BRD4 BRD9 BRIX1 BTF3 BUB3 BUD13 BUD31 C11orf98 C12orf43 C19orf47 C1QBP C1orf35 C8orf33 C9orf72 CAAP1 CACTIN CALR CANX CAPN13 CAPRIN1 CBLL1 CBX2 CBX4 CCDC12 CCDC124 CCDC137 CCDC59 CCDC86 CCDC9 CCDC97 CCNK CCNL1 CCNL2 CCNT1 CCNT2 CCT2 CCT3 CCT5 CCT7 CD2BP2 CDC37 CDC40 CDC5L CDC73 CDK12 CDK13 CDK9 CEBPZ CFAP20 CFL1 CHERP CHLSN CHTF8 CIRBP CIRSR CKAP4 CKB CLASP1 CLASP2 CLASRP CLK1 CLK2 CLK3 CLP1 CLTC CMAS CMSS1 COG4 COIL COXFA4 CPSF1 CPSF2 CPSF3 CPSF4 CPSF6 CPSF7 CPVL CREB5 CRNKL1 CSNK1A1 CSNK1D CSNK2B CSTF1 CSTF2 CSTF2T CSTF3 CTNNBL1 CTR9 CWC15 CWC22 CWC27 CWF19L2 CYC1 DBR1 DCAF7 DDX1 DDX17 DDX18 DDX21 DDX23 DDX24 DDX27 DDX28 DDX31 DDX39B DDX41 DDX42 DDX46 DDX47 DDX49 DDX5 DDX50 DDX51 DDX52 DDX54 DDX55 DDX56 DDX6 DEK DENND5B DGCR8 DHX15 DHX16 DHX30 DHX35 DHX36 DHX37 DHX57 DHX8 DHX9 DIDO1 DIMT1 DKC1 DNAJA1 DNAJA2 DNAJA3 DNAJB6 DNAJC13 DNAJC19 DNAJC8 DNAJC9 DPM1 DPY30 DRG1 DROSHA DUSP11 DYNC2I1 DYNC2I2 DYNLL1 DYNLL2 DYNLT1 E2F8 EBNA1BP2 ECT2 ECT2L EDC4 EEF1G EEF2 EEFSEC EFTUD2 EIF1 EIF2AK2 EIF2S1 EIF2S2 EIF4A3 EIF4ENIF1 EIF5B EIF6 ELAVL1 ELOA ELOB ELOC ELOF1 EMD ENO1 ENY2 EPB41L5 EPRS1 ERH ESS2 EWSR1 EXOSC1 EXOSC10 EXOSC2 EXOSC3 EXOSC4 EXOSC5 EXOSC6 EXOSC7 EXOSC8 EXOSC9 FAM120A FAM120C FAM131A FAM204A FAM32A FAM76B FARSA FAU FBL FBLL1 FGF4 FHIP1A FIP1L1 FMNL1 FMR1 FOCAD FOXG1 FRG1 FTSJ3 FUBP3 FUS FUT4 FXR1 FXR2 G3BP1 G3BP2 GANAB GAPDH GAR1 GCN1 GEMIN2 GIGYF2 GNL2 GNL3 GNL3L GOLGB1 GPATCH1 GPATCH11 GPATCH4 GPATCH8 GPR50 GPX1 GRN GRWD1 GSTP1 GTF2F1 GTF2F2 GTF3C4 GTPBP1 GTPBP10 GTPBP4 GTSE1 H1-10 H1-2 H3-3A H3-7 H3C15 H4C1 HABP4 HACD3 HADHA HARS2 HAX1 HCFC1 HDGFL2 HEXIM1 HMGA1 HMGXB4 HNRNPA0 HNRNPA2B1 HNRNPA3 HNRNPAB HNRNPD HNRNPDL HNRNPF HNRNPH1 HNRNPH3 HNRNPK HNRNPL HNRNPM HNRNPR HNRNPU HNRNPUL1 HNRNPUL2 HP1BP3 HSD17B12 HSP90AA1 HSP90AB1 HSP90B1 HSPA4 HSPA5 HSPA6 HSPA8 HSPA9 HSPB1 HSPD1 HSPE1 HTATSF1 IARS1 IGF2BP1 IGF2BP2 IGF2BP3 IK ILF2 ILF3 ILKAP IPO5 IRS4 ISY1 KHDRBS1 KHDRBS3 KHSRP KIF23 KIFC1 KNOP1 KPNA2 KPNB1 KRI1 KRR1 LARP1 LARP4B LARP7 LAS1L LBR LDHA LDHB LENG1 LENG8 LEO1 LMNA LMNB1 LMNB2 LRIG2 LRRC59 LRTM3 LSM1 LSM10 LSM11 LSM12 LSM14A LSM14B LSM2 LSM3 LSM4 LSM5 LSM6 LSM7 LSM8 LUC7L LUC7L2 LUC7L3 LYAR MACROH2A1 MAGED2 MAGI1 MAGOHB MAN1B1 MAP4 MAP7 MAP7D1 MAP7D2 MAP7D3 MAP9 MARK2 MARK3 MATR3 MDH2 MED1 MED10 MED11 MED14 MED15 MED16 MED17 MED19 MED21 MED23 MED24 MED26 MED28 MED29 MED4 MED6 MED7 MED8 MED9 MEPCE MFAP1 MGME1 MIF MISP MKI67 MLLT1 MLLT3 MOGS MOV10 MPG MPHOSPH6 MRM3 MRPL10 MRPL11 MRPL12 MRPL16 MRPL40 MRPL46 MRPL50 MRPL55 MRPS17 MRPS22 MRPS26 MRPS27 MRTO4 MSI1 MTA3 MTCL2 MTDH MTPAP MTREX MXRA5 MYBBP1A MYCBP MYEF2 MYH10 MYH9 MYL6 N4BP2L2 NAF1 NAP1L1 NAT10 NCBP1 NCBP3 NCOA5 NDUFA13 NDUFA8 NDUFAB1 NDUFS5 NFKBIL1 NFX1 NHP2 NIFK NIP7 NKAP NKAPD1 NKRF NKTR NLE1 NMNAT1 NOC2L NOC3L NOC4L NOL6 NOL7 NOL9 NOLC1 NOM1 NONO NOP10 NOP14 NOP16 NOP2 NOP53 NOP56 NOP58 NOP9 NPM1 NPM3 NSA2 NSRP1 NSUN5 NTPCR NUCLEOLIN NUDT21 NUFIP2 NUMA1 NUP153 NUP42 NUSAP1 NVL OGFOD3 OR11H4 OTUD4 P4HA1 P4HB PA2G4 PABPC4 PAF1 PAK1IP1 PAM16 PARD3B PARP1 PARP2 PATL1 PAXBP1 PBXIP1 PCBP1 PCBP2 PCF11 PCID2 PCMT1 PCNP PDCD11 PDCD7 PELP1 PES1 PFN1 PGAM5 PGK1 PHB1 PHC2 PHC3 PHF3 PHF5A PHF6 PHGDH PHRF1 PKM PKP2 PKP4 PLEC PLRG1 PML PNISR PNN PNP POLDIP3 POLR1A POLR1B POLR1C POLR1G POLR2A POLR2B POLR2C POLR2D POLR2E POLR2F POLR2G POLR2H POLR2I POLR2J POLR2K POLR2L POLRMT POP1 POP7 PPAN PPHLN1 PPIA PPIB PPIE PPIG PPIH PPIL1 PPIL3 PPIL4 PPP1CA PPP1CB PPP1CC PPP1R10 PPP2R1A PPWD1 PQBP1 PRC1 PRDX1 PRDX2 PRDX3 PRDX4 PRKAR2A PRKDC PRKRA PRKRIP1 PRMT1 PRMT5 PRP4K PRPF19 PRPF3 PRPF31 PRPF38A PRPF38B PRPF4 PRPF40A PRPF6 PRPF8 PRR14L PRRC2A PRRC2C PSPC1 PTBP1 PTGES3 PTH2R PTPMT1 PUF60 PUM3 PURA PURB PWP1 PWP2 QPCTL R3HDM4 RACGAP1 RADX RAE1 RALY RAN RANBP1 RARS1 RBBP4 RBBP6 RBFA RBM10 RBM12B RBM14 RBM15 RBM15B RBM17 RBM22 RBM23 RBM25 RBM26 RBM27 RBM28 RBM33 RBM34 RBM39 RBM42 RBM5 RBM7 RBM8A RBMX RBMX2 RBMXL1 RCC2 RCN2 RECQL5 REXO4 RFC1 RFC2 RFC3 RFC4 RFC5 RING1 RNF2 RNF41 RNPC3 RNPS1 RO60 RP9 RPA3 RPAP2 RPF2 RPL10 RPL10A RPL11 RPL12 RPL13 RPL13A RPL14 RPL15 RPL17 RPL18 RPL18A RPL19 RPL21 RPL22 RPL22L1 RPL23 RPL23A RPL24 RPL26 RPL27 RPL27A RPL28 RPL29 RPL3 RPL30 RPL31 RPL32 RPL34 RPL35 RPL35A RPL36 RPL37 RPL37A RPL38 RPL4 RPL5 RPL6 RPL7 RPL7A RPL7L1 RPL8 RPL9 RPLP1 RPLP2 RPN1 RPP30 RPRD1A RPRD1B RPRD2 RPS10 RPS11 RPS12 RPS13 RPS14 RPS15 RPS15A RPS16 RPS17 RPS18 RPS19 RPS2 RPS20 RPS23 RPS24 RPS27 RPS27L RPS29 RPS3 RPS3A RPS4X RPS5 RPS6 RPS7 RPS8 RPS9 RPSA RRBP1 RRP1 RRP12 RRP15 RRP1B RRP7A RRP8 RRP9 RRS1 RSBN1 RSBN1L RSL1D1 RSPH3 RSRC1 RSRC2 RTCA RTCB RTRAF RUSC2 RUVBL1 RUVBL2 S100A11 SAFB SAFB2 SAP18 SAP30BP SART1 SCAF1 SCAF11 SCAF4 SCAF8 SDAD1 SEC16A SEC61A1 SEC61G SERBP1 SETD2 SF1 SF3A1 SF3A2 SF3A3 SF3B1 SF3B2 SF3B3 SF3B4 SF3B5 SF3B6 SFMBT1 SFPQ SFSWAP SGF29 SGPL1 SKIC8 SKP1 SLC25A1 SLC25A11 SLC25A13 SLC25A3 SLC25A4 SLC25A5 SLC25A6 SLC3A2 SLC4A1AP SLTM SLU7 SLX9 SMG6 SMN1 SMNDC1 SMU1 SNIP1 SNRNP200 SNRNP25 SNRNP27 SNRNP35 SNRNP40 SNRNP48 SNRNP70 SNRPA SNRPA1 SNRPB2 SNRPC SNRPD1 SNRPD2 SNRPD3 SNRPE SNRPF SNU13 SNW1 SOD1 SON SPATS2 SPATS2L SPEN SPICE1 SRBD1 SREK1 SRP14 SRP9 SRPK1 SRPK2 SRRM1 SRRM2 SRRT SRSF1 SRSF10 SRSF11 SRSF12 SRSF2 SRSF3 SRSF4 SRSF5 SRSF6 SRSF7 SRSF8 SRSF9 SSB SSBP1 SSR1 SSR4 STAU1 STAU2 STEEP1 SUB1 SUCLG1 SUGP1 SUGP2 SUN2 SUPT6H SURF6 SYF2 SYMPK SYNCRIP TAF1 TAF10 TAF15 TAF2 TAF4 TAF5 TAF6 TAF7 TAF8 TARBP2 TARDBP TBC1D10B TBL2 TBL3 TCERG1 TCOF1 TCP1 TDRD3 TECR TERF2 TERF2IP TEX10 TFB2M TFEB TFIP11 THOC1 THOC2 THOC3 THOC5 THOC6 THOC7 THRAP3 TIMM13 TIMM44 TIMM50 TJP1 TJP2 TKT TMPO TOE1 TOP1 TOX4 TP53 TPI1 TRA2A TRA2B TRIM28 TRIM4 TRIR TRMT1L TSLIG2 TSLIG3A TSLIG3B TSR1 TSSC4 TTC33 TTN TUBB TUBB4A TUBB4B TUBB8 TUFM TXN TXNL4A U2AF1 U2AF2 U2SURP UBA1 UBAP2L UBL5 UPF1 UPF3B UQCRH UQCRQ URB1 USP10 USP22 USP39 UTP14A UTP15 UTP18 VDAC1 VDAC2 VIM VIRMA WASL WBP11 WBP4 WDR12 WDR18 WDR3 WDR33 WDR36 WDR43 WDR5 WDR6 WDR77 WDR82 WDR83 WRAP53 WTAP XAB2 XRCC5 XRCC6 XRN2 YBX1 YBX3 YLPM1 YTHDC1 YTHDC2 YTHDF2 YWHAE ZC3H13 ZC3H14 ZC3H15 ZC3H18 ZC3H4 ZC3HAV1 ZCCHC17 ZCCHC3 ZCCHC8 ZCRB1 ZFC3H1 ZFR ZGPAT ZMAT2 ZMAT5 ZNF207 ZNF277 ZNF318 ZNF326 ZNF346 ZNF593 ZNF638 ZNF768 ZRANB2
Column: 42003_2025_7807_MOESM6_ESM.xlsx-Sheet2-Unnamed_1

Genes (1033): AATF ABCF1 ACACA ACAT1 ACIN1 ACLY ACTB ACTG1 ACTL6A ADAR ADARB1 ADNP AFF4 AFG3L2 AGK AHSA1 AIFM1 AK2 AKAP17A AKAP8 AKAP8L AKAP9 AKR1A1 AKR7A2 ALDOA ALKBH5 ALYREF ANP32A ANP32B ANP32E ANXA5 AP2M1 AP3B1 AP3D1 AP3M1 AP3S1 API5 APOBEC3C AQR ARCN1 ARGLU1 ARL6IP4 ASH2L ASPH ATAD3A ATAD3B ATP5F1A ATP5F1B ATP5F1C ATP5IF1 ATP5MF ATP5PD ATP5PO BAG2 BAG4 BANF1 BCAS2 BCLAF1 BMS1 BOP1 BPI BRD2 BRD3 BRD4 BRD9 BRIX1 BSG BTF3 BUB3 BUD13 BUD31 C12orf43 C1QBP C1orf35 C9orf78 CAAP1 CACTIN CACYBP CAD CALR CANX CAPZA1 CASC3 CBX3 CCAR1 CCAR2 CCDC12 CCDC47 CCDC86 CCDC9 CCDC97 CCNL1 CCNL2 CCNQ CCT2 CCT3 CCT4 CCT5 CCT6A CCT8 CD2BP2 CDC40 CDC5L CDC73 CDK11A CDK11B CDK12 CDKN2AIP CFAP20 CFL1 CHD4 CHERP CHTF8 CHTOP CIRBP CIRSR CKAP4 CKB CLASRP CLIC1 CLK1 CLK3 CLK4 CLTC CMPK1 CMSS1 CMTR1 CNBP COIL COPA COPB1 COPE COXFA4 CPNE2 CPNE3 CPSF1 CPSF2 CPSF3 CPSF4 CPSF6 CPSF7 CPVL CRNKL1 CRTAP CSNK1D CSNK1E CSNK2A2 CSNK2B CSTF1 CSTF3 CTNNBL1 CTR9 CWC15 CWC22 CWC25 CWC27 CWF19L1 CWF19L2 CXXC1 CYC1 DAZAP1 DCAF7 DDX1 DDX17 DDX18 DDX21 DDX23 DDX24 DDX27 DDX41 DDX42 DDX46 DDX5 DDX50 DDX52 DDX54 DDX56 DEK DGCR8 DHX15 DHX30 DHX35 DHX36 DHX38 DHX8 DHX9 DIDO1 DIS3 DKC1 DLAT DLD DNAJA1 DNAJA2 DNAJA3 DNAJB6 DNAJC17 DNAJC19 DNAJC8 DNTTIP2 DPM1 DPY30 DROSHA DYNC1H1 DYNLL1 DYNLL2 EBNA1BP2 ECHS1 ECI1 EDC4 EEF1D EEF1G EEF2 EFTUD2 EIF2AK2 EIF2S1 EIF3A EIF3B EIF3D EIF3E EIF3F EIF3G EIF3H EIF3I EIF4A3 EIF5B EIF6 ELAVL1 ELOA ELOF1 EMD EMG1 ENO1 ENY2 EPB41L2 EPRS1 ERH ESS2 ETFA EWSR1 EXOSC1 EXOSC10 EXOSC3 EXOSC4 EXOSC5 EXOSC7 EXOSC9 FAM120A FAM76B FASN FAU FBL FHIP1A FIP1L1 FKBP4 FLNA FMR1 FNBP4 FOXG1 FSIP2 FTSJ3 FUBP1 FUBP3 FUS FXR1 FXR2 FYTTD1 G3BP1 G3BP2 GANAB GAPDH GAR1 GART GEMIN2 GGCX GLO1 GLUD1 GNB1 GNL2 GNL3 GOLGB1 GPANK1 GPATCH1 GPATCH11 GPATCH8 GPI GPSM1 GPX1 GRN GRWD1 GSTP1 GTF2F1 GTF2F2 GTF2I GTF3C1 GTF3C2 GTPBP1 GTPBP4 H1-10 H1-2 H3-3A H3-7 H3C15 H4C1 HACD3 HADHA HADHB HAX1 HCFC1 HDGFL2 HEATR1 HELZ HINT1 HNRNPA0 HNRNPA2B1 HNRNPA3 HNRNPAB HNRNPD HNRNPDL HNRNPF HNRNPH1 HNRNPH2 HNRNPH3 HNRNPK HNRNPL HNRNPLL HNRNPM HNRNPR HNRNPU HNRNPUL1 HNRNPUL2 HP1BP3 HSD17B10 HSD17B12 HSP90AA1 HSP90AB1 HSP90B1 HSPA4 HSPA5 HSPA6 HSPA8 HSPA9 HSPB1 HSPD1 HSPE1 HSPH1 HTATSF1 IARS1 IGF2BP1 IGF2BP2 IGF2BP3 IK ILF2 ILF3 IMMT IMP3 IQGAP1 ISY1 KARS1 KHDRBS1 KHDRBS3 KHSRP KIF11 KIF13B KIF1B KIF1C KLHL26 KLHL8 KPNA2 KPNB1 KRI1 KRR1 KRT18 LARP1 LARP7 LARS1 LAS1L LBR LDHA LDHB LENG8 LEO1 LIN28B LMNA LMNB1 LMNB2 LRPPRC LRRC59 LSM10 LSM12 LSM14A LSM2 LSM3 LSM4 LSM5 LSM6 LSM7 LSM8 LUC7L LUC7L2 LUC7L3 LYAR MACROH2A1 MAGED2 MAGI1 MAGOH MAGOHB MAP1B MAP4 MATR3 MBNL1 MCCC1 MCCC2 MCM3 MDH2 MEPCE MFAP1 MICOS13 MIF MKI67 MLLT1 MLLT3 MOGS MOV10 MPHOSPH10 MPHOSPH8 MRPL11 MRPL12 MRPL15 MRPL16 MRPS16 MRPS17 MRPS22 MRPS23 MRPS25 MRPS26 MRPS28 MRPS34 MRPS7 MRTO4 MSI1 MSI2 MTA2 MTDH MTHFD1 MTREX MXRA5 MYBBP1A MYCBP MYEF2 MYH10 MYH9 MYL6 NACA NAP1L1 NARS1 NASP NAT10 NCBP1 NCBP2 NCBP3 NCOA5 NDUFA13 NDUFA5 NEDD8 NFKBIL1 NGDN NHP2 NIFK NIP7 NIPSNAP1 NKAP NKRF NKTR NLE1 NME1 NMNAT1 NOC2L NOC3L NOC4L NOL10 NOL11 NOL6 NOL7 NOL9 NOLC1 NOM1 NONO NOP10 NOP14 NOP2 NOP53 NOP56 NOP58 NPM1 NPM3 NR1I3 NRDE2 NSA2 NSUN2 NTPCR NUBP2 NUCKS1 NUCLEOLIN NUDC NUDT21 NUFIP2 NUP133 NUP210 NUP42 NVL NYNRIN P3H1 P4HB PABPC1 PABPC4 PABPN1 PAF1 PAICS PAM16 PARK7 PARP1 PAXBP1 PC PCBP1 PCBP2 PCBP3 PCF11 PCID2 PCMT1 PCNA PCNP PDCD11 PDCD6 PDCD7 PDHB PDIA3 PDIA4 PDIA6 PEBP1 PEF1 PES1 PFN1 PGAM1 PGAM5 PGK1 PHB1 PHB2 PHF3 PHF5A PHF6 PHGDH PHRF1 PIN1 PKM PKP4 PLRG1 PNISR PNN PNP POLDIP3 POLR1C POLR1E POLR1F POLR2A POLR2B POLR2C POLR2D POLR2E POLR2F POLR2G POLR2H POLR2I POLR2K POLR2L POLRMT PPAN PPHLN1 PPIA PPIB PPIE PPIG PPIH PPIL1 PPIL3 PPIL4 PPP1CA PPP1CB PPP1CC PPP1R10 PPWD1 PQBP1 PRC1 PRDX1 PRDX2 PRDX3 PRDX4 PRDX6 PRKDC PRKRA PRMT1 PRP4K PRPF19 PRPF3 PRPF31 PRPF38A PRPF38B PRPF4 PRPF40A PRPF6 PRPF8 PRRC2A PSAT1 PSMA5 PSMB2 PSMC2 PSMC4 PSPC1 PTBP1 PTBP3 PTGES3 PUF60 PUM2 PUM3 PURA PURB PWP1 PWP2 PYCR2 QKI QPCTL RACGAP1 RACK1 RAD21 RADX RAE1 RALY RAN RANBP1 RARS1 RBBP4 RBBP6 RBBP7 RBM10 RBM12B RBM14 RBM15 RBM15B RBM17 RBM20 RBM22 RBM23 RBM25 RBM26 RBM27 RBM28 RBM3 RBM34 RBM39 RBM42 RBM4B RBM5 RBM7 RBM8A RBMS1 RBMS2 RBMX RBMXL1 RCC2 RCN2 RECQL5 REXO4 RFC4 RNF2 RNPC3 RNPS1 RO60 RP9 RPA1 RPA3 RPF1 RPF2 RPL10 RPL10A RPL11 RPL12 RPL13 RPL13A RPL14 RPL15 RPL17 RPL18 RPL18A RPL19 RPL21 RPL22 RPL22L1 RPL23 RPL23A RPL24 RPL26 RPL27 RPL27A RPL28 RPL29 RPL3 RPL30 RPL31 RPL32 RPL34 RPL35 RPL35A RPL36 RPL37 RPL37A RPL38 RPL4 RPL5 RPL6 RPL7 RPL7A RPL7L1 RPL8 RPL9 RPLP1 RPLP2 RPN1 RPRD1A RPRD1B RPS10 RPS11 RPS12 RPS13 RPS14 RPS15 RPS15A RPS16 RPS17 RPS18 RPS19 RPS2 RPS20 RPS21 RPS23 RPS24 RPS27 RPS27L RPS29 RPS3 RPS3A RPS4X RPS5 RPS6 RPS7 RPS8 RPS9 RPSA RRN3 RRP1 RRP12 RRP15 RRP1B RRP8 RRP9 RRS1 RSL1D1 RSRC1 RSRC2 RTCA RTCB RTF1 RTRAF RUSC2 RUVBL1 RUVBL2 S100A11 SAFB SAFB2 SAP18 SAP30BP SART1 SART3 SCAF1 SCAF11 SCAF4 SCAF8 SDE2 SEC23A SEC23B SENP3 SERBP1 SERPINH1 SETD2 SF1 SF3A1 SF3A2 SF3A3 SF3B1 SF3B2 SF3B3 SF3B4 SF3B5 SF3B6 SFMBT1 SFPQ SFSWAP SFXN1 SFXN3 SHMT2 SKIC8 SKP1 SLC16A1 SLC25A1 SLC25A10 SLC25A11 SLC25A13 SLC25A3 SLC25A5 SLC25A6 SLC38A1 SLC3A2 SLC4A1AP SLTM SLU7 SLX9 SMARCA4 SMARCC1 SMC1A SMC3 SMC6 SMCHD1 SMN1 SMNDC1 SMU1 SND1 SNIP1 SNRNP200 SNRNP25 SNRNP27 SNRNP35 SNRNP40 SNRNP48 SNRNP70 SNRPA SNRPA1 SNRPB2 SNRPC SNRPD1 SNRPD2 SNRPD3 SNRPE SNRPF SNU13 SNW1 SOD1 SON SPEN SPTBN1 SRBD1 SREK1 SRP14 SRP9 SRPK1 SRRM1 SRRM2 SRRT SRSF1 SRSF10 SRSF11 SRSF12 SRSF2 SRSF3 SRSF4 SRSF5 SRSF6 SRSF7 SRSF8 SRSF9 SSB SSBP1 SSR1 SSR4 SSRP1 STAU1 STAU2 STEEP1 STOML2 STRAP STRBP SUB1 SUCLG1 SUGP1 SUGP2 SUPT16H SUPT5H SUPT6H SURF6 SYF2 SYMPK SYNCRIP TAF10 TAF15 TAF2 TAF8 TAGLN2 TARBP2 TARDBP TBC1D10B TBCA TBL2 TBL3 TCERG1 TCOF1 TCP1 TECR TERF2 TERF2IP TEX10 TFIP11 THOC1 THOC2 THOC3 THOC6 THOC7 THRAP3 TIMM13 TIMM50 TIMM8A TKT TMED10 TMPO TNRC6B TOE1 TOP1 TOX4 TP53 TPI1 TPP1 TPR TRA2A TRA2B TRAF3 TRAF4 TRIM28 TRIR TSLIG3A TSSC4 TTC33 TTN TUBA1A TUBA1C TUBB TUBB2A TUBB2B TUBB4B TUBB8 TUFM TXN TXNDC5 TXNL4A U2AF1 U2AF2 U2SURP UBA1 UBAP2L UBL5 UCHL1 UPF1 UPF3B UQCRH USP39 USP7 UTP14A UTP15 UTP18 UTP3 UTP4 VDAC1 VDAC2 VIM VIRMA WARS1 WBP11 WBP4 WDR12 WDR3 WDR33 WDR36 WDR43 WDR46 WDR5 WDR75 WDR82 WDR83 WRAP53 WTAP XAB2 XPO1 XRCC5 XRCC6 XRN2 YARS1 YBX1 YBX3 YLPM1 YTHDC1 YTHDC2 YTHDF2 YWHAE YWHAQ YWHAZ ZC3H11A ZC3H13 ZC3H14 ZC3H18 ZC3H4 ZC3HAV1 ZCCHC10 ZCCHC3 ZCCHC8 ZCRB1 ZFR ZMAT2 ZMAT3 ZMAT5 ZNF207 ZNF318 ZNF326 ZNF346 ZNF385A ZNF638 ZNF768 ZNF830 ZRANB2
Column: 42003_2025_7807_MOESM6_ESM.xlsx-Sheet3-Unnamed_1

Paper: PMC11889100 (part 1 of 2)
